Paper: PMC3510335
Source: Rummagene, which extracts columns of genes from supplementary tables. Genes are given as human symbols even where the study used another organism, and not in the table's order.

Column: nihms407325.nxml--Human_homolog
Caption: toxicity. In screen 1, we identified 14 yeast deletion strains that modified TDP-43 toxicity (**Table 1**)  Yeast gene deletions that enhance or suppress TDP-43 toxicityBerardinelli-Seip congenital lipodystrophy (BSCL2); seipinMRPL33SLC9A6RPL13AEIF4G1DBR1PELOATXN2ASH1
Genes (7): DBR1 EIF4G1 PELO RPL13A MRPL33 ATXN2 SLC9A6
